Gene lists read by software from the paper's tables and supplementary files (Rummagene). Names were converted to human gene symbols, whatever the organism studied; row order is not kept.

Genes (5): CCL20, CCL4, CCL2, CCL13, CCL8
Column: mmc5.pdf-6-Unnamed_1

Paper: PMC10808922
